Source: Rummagene, which extracts columns of genes from supplementary tables. Genes are given as human symbols even where the study used another organism, and not in the table's order.

Genes (8): POMT1 TERT MCAT CFI BTN1A1 HR TPSG1 RPE
Column: ijerph-18-10695.nxml--Variables
Caption: **Table 6**  Correlations between RRSA5COD test parameters (dependent), physical fitness tests and anthropometric parameters (independent)TTBTFIRTTRTMTTMTHRLARPE

Paper: PMC8535676
